Paper: PMC6292692
Gene lists read by software from the paper's tables and supplementary files (Rummagene). Names were converted to human gene symbols, whatever the organism studied; row order is not kept.

Column: elife-40009.nxml--Gene
Caption: Strikingly, this screen identified gp78 (gene name: AMFR) (Figure 3B, **Table 2**)  Candidate genes (-log(p)≥5) identified in a ubiquitome CRISPR/Cas9 screen for proteins mediating HMGCR degradation in RNF145-deficient cellsAMFRANKFY1FAF2NPLOC4RABGEF1UBE2G2
Genes (6): RABGEF1 AMFR NPLOC4 FAF2 UBE2G2 ANKFY1

Column: elife-40009-supp2.xlsx-Sheet1-Supplementary_file_2_sgRNA_sequences_for_generation_of_knockout_cell_lines
Caption: sgRNA specific for the targeted gene of interest. Guide RNA sequences are listed in **Supplementary file 2**  sgRNA sequences for generation of knockout cell lines
Genes (9): EHD1 GALNT11 TECR HMGCR UBE2G2 RNF145 RNF139 B2M LDLR
